Paper: PMC10644419
Gene lists read by software from the paper's tables and supplementary files (Rummagene). Names were converted to human gene symbols, whatever the organism studied; row order is not kept.

Column: 12906_2023_Article_4233.nxml--Compound_name
Caption: 6 hub targets, as evidenced by docking scores of less than -5 kcal/mol (Table **2**)  Binding affinities and Receptor-ligand interactions of Apigenin with hub targetsApigeninEGFRSRCESR1GSK3BPTGS2
Genes (5): PTGS2, EGFR, ESR1, GSK3B, SRC

Column: 12906_2023_4233_MOESM25_ESM.xlsx-LSE_DEGs_fdr005logfc2-Supplementary_Table_9_Differentially_expressed_genes_DEGs_identified_in_MDA-MB-468_cells_treated_with_LSE
Caption: Additional file 25
Genes (861): ANKFN1, CALCRL, CCM2L, KRT5, HSD17B11, LRRC4, FAM131B, RORA, LIPF, CACNA1G, TNFAIP2, MMRN2, SCN3B, GAMT, CXCR4, SLURP1, PTP4A3, IQCN, KRT38, CYP4Z1, SLC2A13, CLDN11, TMEM178B, GSDMC, HIPK4, CST7, IGFN1, ST6GALNAC4, LY6L, RCSD1, CYP1A1, KHDRBS3, NPPC, MB, PLEKHB1, FAM110D, INO80B, PDGFD, CFAP96, KLF4, TEX14, OPLAH, TFAP2B, S100A7A, CHRM4, AREG, MAP1B, CARNS1, GALNT18, PPP2R2C, DIO2, MAGEC2, CCR1, ACOXL, VPS37D, C9orf152, MAP6, PDE2A, PLTP, CLPSL2, IL22RA2, KLF17, SLC7A8, SH2D3C, HMGN5, GSDME, BLACAT1, ZCCHC12, MYO7A, ARX, TMX4, KRT13, TM4SF18, KRT17, RHAG, SV2C, PAMR1, APOE, MAOA, CNRIP1, BSND, LRAT, FOXD3, BAIAP3, LAMA4, SPARC, PPP1R1B, HAGHL, ASIC1, SLC23A1, SOCS2, RNF150, RAPSN, ALPP, FAP, HLF, OLFML3, IL17C, NEURL3, RERG, PLEKHS1, DRAXIN, TNS4, ANXA8L1, SYN3, DKK1, THRSP, MAG, GYG2, SCGB1C1, CBLN3, GRIN2A, CDH12, SCEL, FAIM2, GGACT, ADAMTS15, TENM1, MAP2K6, GAST, ANTXRL, ULBP1, ATP13A5, SPTSSB, WIPF3, TH, CEND1, LPAR1, PLAU, MUC16, DLG2, S100A9, EGF, CABP7, TNFSF12, AKR1D1, CRISP2, DHRS2, SPOCK1, MUC1, MGP, ALPG, DISP3, ABO, ENTREP1, GAD1, GABARAPL1, HSD17B2, ERFL, FYN, CAMK2N1, FXYD1, LGI4, HRG, H2AC25, ACTG2, TBC1D26, IL20RA, RIPOR2, ALG1L2, MAPRE2, SNCAIP, IL7R, SERPINF2, C19orf38, SLC1A6, RASSF6, PIWIL2, ASIC4, CREB3L1, TMEM59L, RORC, ZC3H12C, HAP1, COL20A1, CCL20, CLDN10, GPR55, KRT9, MARCHF3, HCAR1, CLEC1A, SYT6, RAMP1, CACNG4, KRT14, NDRG2, ATP13A4, ITIH3, H2AC14, LAG3, IL1R2, CR2, SYT8, HCAR3, CPNE7, ANKRD37, TBX2, ACSS1, NR4A3, CDH23, ROPN1, ATP6V0D2, GPAT3, TPPP, EPDR1, WNT3A, GADD45G, CHRNB4, CYP24A1, CDKL5, GPR37L1, ADM5, NKPD1, VTCN1, HEY2, SLC14A1, POU3F1, MYCN, ST6GALNAC5, RFPL2, TRIM22, EIF4G3, CAV3, RUFY4, NPY5R, CYP2W1, TNFRSF14, RIPOR3, OVOL1, TMEM270, RASD1, CRISP3, ZDHHC2, PLAAT4, LYNX1-SLURP2, ASCL2, VGF, PCYT1B, XAF1, CXCL2, C5AR1, HOPX, RCN3, GJA5, CLSTN2, EDAR, RIMBP3, LRRC26, KLK7, MMP20, AP3B2, KLHL13, PXMP4, JCAD, MSMB, ASPDH, H1-5, KCNG2, GARIN5A, MN1, STX11, PSG9, KRT15, KRT81, PROM1, FOXI1, ZPLD1, DACT3, NAALADL2, LRRC55, C1QTNF6, TMEM61, HCN4, DEFB1, ADAMTS4, TMEM151A, RBM11, TP63, CXCL14, VGLL1, TIMP4, TF, COL5A3, GJA3, KCNK13, DLL4, STEAP4, LRRC75A, ISLR, TENT5C, LDHD, EGR1, PRODH, DCLK2, NKAIN1, RASD2, TXK, GGT6, DNAH3, KCNJ4, DNAH12, SCG2, CCL22, TEX19, NCR3LG1, EXTL1, ST3GAL6, TNS3, ATP1B2, ISM2, OAS2, LEMD1, KRT7, PNMT, FMO2, UFSP1, LRRC4B, SPMIP9, TRIM36, B4GALT6, ANXA8, PADI3, COL4A4, SOSTDC1, ANPEP, ZACN, INMT, TMPRSS11E, FGF2, ARC, KRT6B, LAMP3, CALML5, CP, IL6R, ACTL8, MT1X, CRIP2, FEZF1, MYEOV, FATE1, CCDC144A, RASL10B, STYK1, RDH5, HBQ1, MT2A, RNF157, AKR1C2, SNCB, TLL2, FAM167B, TNFSF10, DLX2, GRAP2, LTK, HSPB1, PSG5, GJC3, MRPS24, SLAMF7, FZD8, TNFRSF13C, MX2, SCARA5, ITGA2B, ACHE, FYB2, ARMH4, SYTL5, MEIOB, GPR155, PGF, TUBB3, NFATC4, S100A7, KRT79, TNFRSF1B, CDH15, BTN1A1, ZNF524, CD69, DNAH7, EFR3B, SLC16A11, AQP5, ENPP1, PRICKLE4, CYP27C1, EGR4, STRA6, GPC5, NPIPB2, GRM2, WDR87, ZNF711, SNCG, ALDH1A2, ATP6V1B1, TM4SF1, SAMD14, CITED4, ASCL4, SVOPL, TENM3, CD36, TUBB2A, GLP2R, AKR1C1, NCCRP1, TXLNB, TFDP3, TBC1D10C, TPRG1, KLK10, RGPD2, HS6ST3, IGFBP4, PLAAT2, SPNS3, TMEM106A, CMBL, SAA2, FOXI3, MELTF, BCO1, CSF1, SYP, TSPAN1, CLEC2A, FAT3, FSCN1, TGFB2, B3GALT5, LVRN, GREB1, DPYSL3, CRABP2, PALM3, AOC3, APOL4, LIPE, DLG4, TMEM98, STAC2, TNNI2, AOC2, CHST8, S100A4, KCNS3, LINC02798, LINGO3, NCALD, OBP2B, HSPA12A, MAP1A, PSCA, KIF1A, PID1, HTRA3, CCN3, KLHL30, CXCL1, GABRD, PLEKHA5, HRH3, HCAR2, ROPN1L, ZNF404, LBP, FBXW10, CDK5R2, CA9, TLR3, TMEM200B, OR7C1, CALHM3, GLDN, SLFN12L, ANKRD30B, KCNN4, POM121L2, CLCN4, CSF3R, FOSB, PSMB10, RNF144A, SLC25A34, RTP4, ARHGAP25, PTGIS, ATF3, SCN4B, SERPINI1, MCF2L2, CAPN14, GJD4, ADGRG2, C1QL4, KRT32, KCNH2, ASPG, STEAP3, FNDC4, PHEX, MYCL, RAB7B, MFSD2A, MUC5B, TRPV3, FGD2, POU2AF1, TRPC1, CD274, GEM, PDE8B, PTPRG, CYP27B1, KCND1, FN1, NRIP3, RARRES1, CRACR2B, NPHS1, SLC17A7, IZUMO4, SLC34A3, CLCA2, ACVR1C, RAB39B, RADX, HUS1B, STON2, PFKFB1, TMEM47, ALDH3A1, ACOX2, HBEGF, CASP14, IFITM1, RNF125, JPH2, TERT, NPR1, KLK8, HPCAL4, ACY3, SLC19A1, TNC, PCDHB15, HKDC1, CD22, PGLYRP4, TIPARP, CD180, TCEA3, GPR173, ABCG2, FBXO4, KMO, ERP27, HELT, PTX3, XAGE2, GPR37, RTN1, COL21A1, CCDC17, FLACC1, FMO3, S100A2, GLYATL2, EFHC2, RBFOX3, KRT75, TMEM86A, SOX18, KLK9, B3GNT7, SLURP2, SLC35G2, SPSB4, HOXB6, DNAH6, PIP, TMC1, TIMP3, ARL15, ABCB1, LIPK, IFI6, ATP10A, NIBAN1, GABRP, CLDN8, VNN2, MRO, CXCL17, CYYR1, KISS1R, SYN2, GLCCI1, C11orf86, NAP1L2, TCEAL8, NELL2, IMPA1, POU2AF3, VNN1, ACE2, VILL, PIGR, LY6D, NKX6-1, EFNB3, CDKN1A, CCN2, SLIT2, TEAD2, SLC12A3, FGF22, EGR3, LGALS12, SPMAP2L, IL10RA, CD40LG, SMIM10L2B, ZBTB7C, GHR, RIMS1, STIMATE-MUSTN1, COL4A1, PAPPA, NEO1, MYC, DPP4, IZUMO1, RHBG, KCNE5, FAM131C, FAM153A, NRXN2, PIWIL4, ISL2, CEACAM1, WWC2, GABRE, CSF2RB, TUBB6, SLC9A3, LGR6, PAG1, ALDH8A1, TBC1D8B, RAB39A, MT1E, CDH18, ELFN2, NGFR, PDZK1IP1, NTN4, LMCD1, PIP5K1B, MBOAT4, CLCN1, TM4SF4, PLK2, CCDC192, SLC4A11, SEPTIN1, GDPD2, OSGIN1, CXCL8, PTCHD1, WNT11, GPR87, ADH1C, ASCL5, PYGM, TBX1, PPM1K, PTGES, CAPN12, C11orf96, MAP2, WFIKKN1, GALR3, TBATA, TRIM9, MEX3B, AK5, MESP2, ATP6V0A4, PDGFB, PROZ, RAB30, RFPL4B, B4GALNT4, GGT5, GPR78, CD207, MZB1, H2AJ, KIT, CYP4A11, SLC7A11, AQP2, TAS2R4, ELOVL4, PCDHA11, KCNMB1, DAPP1, EGR2, CYP4F2, SLC25A10, CHGA, SLC49A3, CDH4, GBGT1, LRRC31, KRT4, NES, CLEC2B, CD7, AGBL2, ATP8B2, GNG13, NECAB2, APLN, IGFBP5, IFITM10, KYNU, TUBB2B, IFITM2, LOXL4, SCN2A, SHISA2, TMPRSS4, KRT40, KCNK2, SPDEF, CNGA2, DPYSL4, EDN2, CCR7, FAM219A, CABP1, AXIN2, ZSCAN4, INA, ALX3, VWA5B2, PCDHA3, AKR1B10, GASK1B, HGFAC, PLEKHD1, CLDN16, NOTCH3, RAPGEF4, TMEM154, CACNA2D2, KCNH4, IRX3, CDYL2, KIAA2012, FJX1, CLIC5, KRT23, HTR7, FOXQ1, SELENOP, BMP6, BACH2, GRIN1, RPL3L, CAPNS2, BBOX1, CYP4F3, ALOXE3, CRYAB, LGALS9, RIMKLA, EPHA6, AQP1, EXOC3L4, PECAM1, CYP4B1, RIMBP3B, FOSL1, TMEM132B, CD38, CLIC3, MSLN, C1QTNF1, HCLS1, BMP2, NWD1, HERC5, ZNF467, LHFPL6, SLC1A4, RHOH, ANG, SYT12, CD14, CREG2, CREB3L4, CD44, DNER, PCDH19, P2RX2, GPR12, INSYN1, PRR22, CTSS, SPINK8, AKAP12, TRIM34, RET, ARHGAP44, AGMAT, GFAP, NXPH3, PLAG1, KCNV1, ADCY10, MAK, ABCA4, TSPEAR, MAFA, PALMD, ART5, NPTX2, SLC24A4, PROCR, BHMT2, SLC6A12, ITGAL, IGSF22, BCAS1, KRT19, BCL2L2-PABPN1, SLC6A14, TRIM73, PLB1, GBP4, CATSPERD, PALM, CD24, HPDL, BMP3, CDA, GAB3, ARID5B, KALRN, RNF103-CHMP3, ART3, PLCH1, DLL1

Column: 12906_2023_4233_MOESM4_ESM.xlsx-gse119552_pathwaysincancer_gene-Raw_data_Table_4_GSE119552_pathways_in_cancer_genes
Caption: Additional file 4
Genes (29): BCL2, PMAIP1, CYCS, FOS, EDN1, TRAF3, MMP1, WNT10B, MYC, GNB4, TERT, E2F2, WNT5B, SHH, HEY2, RET, CXCL12, PLCB2, CCNE2, E2F1, KIT, LAMA3, ADCY3, ITGA2, BIRC3, ADCY7, MITF, IL2RB, JAK2

Column: 12906_2023_4233_MOESM18_ESM.xlsx-Supplementary_Table2-Unnamed_1; 12906_2023_4233_MOESM17_ESM.txt--Supplementary; 12906_2023_4233_MOESM19_ESM.xlsx-Supplementary_Table3-Supplementary_Table3_Details_of_the_information_of_Compound-Target_network; 12906_2023_4233_MOESM19_ESM.xlsx-Supplementary_Table3-Unnamed_1
Caption: an absolute ∣Log2FoldChange∣ greater than 2, resulting in a total of 1,306 DEGs, with 5**9**  Additional file 18
Genes (389): MAPT, PDE4D, NR3C1, CSNK2A1, GRK6, ALOX15, CDK1, DYRK1B, HSD17B3, GRIA1, TPMT, EGFR, FYN, TOP1, CAMK2B, CYP2C19, DRD4, PGF, CES2, GRM2, SLC29A1, TNKS, IGF1R, HIF1A, ADRB2, PDK1, PTK6, HNF4A, CSK, HDAC1, COMT, CCNE1, GRIN2B, CISD1, APP, GABRG2, UPP1, LDHA, KDM3A, MTOR, CSNK1D, HDAC3, PRKCZ, CXCR1, F3, BMP1, CA13, GABRA1, PPARA, CYP3A4, IDO1, EPHA6, PTGER1, RPS6KA3, AURKA, BCHE, FGFR1, BACE1, MT-ND4, DBF4, CCNB2, NEK6, MMP8, YWHAG, EPHA3, GUSB, FLT3, PRKDC, GCGR, KCNMA1, EPHA8, PLA2G10, YES1, KDM6B, PPARG, CA3, EPHA7, ACHE, AR, ALOX5, ADRB1, TXK, RARB, IKBKB, MPL, MAOB, LDHB, CYP19A1, ADORA1, CA2, WEE1, PARP1, TYRO3, PRMT1, MME, EPHB3, GRIA4, GPR35, BRAF, POLB, KIT, MYLK, FTO, ADRA2B, HPRT1, ADRA1D, NOS2, FGR, RXRA, HSD17B14, CHEK2, PGAM1, TERT, CA9, SQLE, BLK, VCAM1, ERN1, GRIA3, SAE1, NR1H4, ALDH5A1, ABAT, TRPM8, PGD, CA1, PDE7A, LCK, PFKFB3, NEK1, HTR2C, DPP4, SHBG, DRD3, KCNH2, ABCG2, CTSL, MAP4K4, ESR2, TAS2R31, KDM4E, STS, ADRA2C, MMP14, MPG, UBA2, AKR1A1, DAPK1, AVPR1A, GSK3B, ABCB1, MMP13, SIRT2, CDC7, CBS, ESRRB, OPRK1, PLA2G4B, SYK, CDK6, SERPINE1, IGFBP3, CTSD, PIM1, XDH, PTGS2, TNF, PLK1, THRB, MMP7, ERBB2, TTR, DRD2, MELK, AMY1A, ARG1, ATP4A, TARS1, CHEK1, HSP90AB1, MTNR1B, MTNR1A, CDK5, POLA1, TYR, FASN, MVD, CA7, BCL2, DAO, SLC22A12, NQO2, HDAC2, F2, CA5B, TOP2A, FFAR1, DUSP3, AKR1B1, VCP, EPHB2, AXL, TNKS2, BTK, GRIA2, PIK3R1, CA6, MAP2K1, MMP9, AKT1, LTB4R, CA5A, FUT4, QDPR, COQ8B, ADCY5, CCNB1, GRK2, MB, EDNRA, RARG, CCNA1, KDM4C, PTK2B, EPHA1, MMP3, SIRT1, CXCR2, ATP4B, PTGER2, DYRK1A, EPHA4, ESRRA, CSNK1A1, CDK4, ALPL, PYGL, SRD5A2, CES1, ROCK2, ALOX12, AGTR1, ST3GAL3, KDR, GABRB2, ELANE, AKR1C2, CLK3, EPHB1, RXRB, NISCH, TUBB1, GLI2, SLC5A2, CCNA2, PLA2G7, PTPN1, CFD, MAPK14, AKR1B10, APEX1, TYMP, MPO, CRHR1, ALB, EPHA5, PRKACA, EPHA2, MTAP, DYRK2, CTSB, PTGER4, LYN, TBXAS1, AHCY, MCL1, PLAA, NEK2, CDK2, GLO1, PIK3CB, HSD17B1, TLR9, ADAM10, MAOA, CCNB3, ABL1, CA14, SLC5A1, CNR2, CNR1, PTGER3, ODC1, CHRNA7, INSR, SNCA, NAE1, ADAM17, CDK3, ADRA1A, CA12, ADRA2A, KLK1, CAPN1, KLK2, ABCC1, MPI, CYP2C9, ESR1, BCL2L1, PLA2G1B, CFTR, AURKB, ST6GAL1, CA4, AKR1C3, ALK, HSP90AA1, ROCK1, ALDH2, AVPR2, PIK3CA, PLG, ADORA2A, MIF, SGK1, AKR1C4, PLA2G2A, PTK2, MMP16, NTRK1, FUT7, ELAVL3, HSD17B2, AKT2, PTPRS, HPGDS, ANPEP, MMP2, PTGS1, OPRM1, AHR, DNMT1, ECE1, GRIN2A, NUAK1, PDE4C, MET, HDAC6, GRM5, TSPO, PIK3CG, HDAC8, GRIN1, SLC9A1, PKN1, CBR1, PDE4A, CDK5R1, ADAMTS5, BMX, RPS6KB1, CD38, CLK1, PNMT, TYMS, MMP1, ADORA3, VEGFA, STAT1, RXRG, THRA, DNM1, SRC, MMP12, CYP1B1, PNP, GPR84, PLA2G5, HSP90B1, CYP24A1, KDM4A, CELA1, TRAP1, AKR1C1, NOX4, PLEC, HTR3A, FOLH1

Column: 12906_2023_4233_MOESM3_ESM.xlsx-gse119552_breastcancer_genes-Raw_data_Table_3_GSE119552_breast_cancer_genes
Caption: Additional file 3
Genes (22): WNT11, KIT, TCF7L2, CDK6, APC, AXIN2, WNT5B, MYC, PGR, NCOA3, SHC2, HEY2, E2F1, TCF7L1, ERBB2, HEY1, FOS, WNT3A, FZD2, E2F2, WNT10B, FZD8

Column: 12906_2023_4233_MOESM23_ESM.xlsx-hub_network-Unnamed_1
Caption: down-regulated DEGs showed significant enrichment in the Breast cancer pathway (Fig. 9A, Supplementary Table **14**)  Additional file 23
Genes (11): EGFR, ESR1, PTGS2, SRC, BCL2L1, PIK3CA, GSK3B, AKT1, MTOR, ERBB2, VEGFA

Column: 12906_2023_4233_MOESM20_ESM.xlsx-Supplementary_Table4-Unnamed_1
Caption: Kyoto Encyclopedia of Genes and Genomes (KEGG) pathway analysis (Fig. 8D, E; Supplementary Table **11**)  Additional file 20
Genes (20): HPGDS, SIRT1, ALB, NR3C1, GSK3B, PIK3CA, HIF1A, PTGS2, ERBB2, AKT1, ESR1, BCL2L1, PPARG, HSP90AA1, TNF, AR, SRC, MTOR, EGFR, VEGFA
